Paper: PMC4456709
Source: Rummagene, which extracts columns of genes from supplementary tables. Genes are given as human symbols even where the study used another organism, and not in the table's order.

Column: 12865_2015_Article_96.pdf-3-Primer
Genes (12): CD86, EGF, ICOSLG, IFIH1, MMP9, RNASE3, SCGB1A1, TLR2, TLR3, TLR4, TLR9, TSLP
